Paper: PMC4002434 (part 5 of 5)
Source: Rummagene, which extracts columns of genes from supplementary tables. Genes are given as human symbols even where the study used another organism, and not in the table's order.

Column: pone.0095875.s014.xls-cmpExprsBP_NOR_9-up
Caption: were identified in the BA9 and BA24 regions of BP, respectively (Table S2 and **Table S5**)  Differentially expressed genes in different comparisons.(XLS)  Click here for additional data file
Genes (208): ADAMTS9, ADORA3, ALG11, ANGPTL4, APOBEC3G, APOC1, ARL6, ASPM, ATG10, ATP13A4, ATP5F1E, AVEN, BCL6B, BCO1, BTBD17, C1QTNF3, C3AR1, CAPS2, CARD16, CCDC102A, CCDC138, CCDC144A, CCDC7, CCNT1, CCR1, CCSER1, CDKL5, CEBPZ, CEP97, CFI, CHORDC1, CHST14, CLXN, COL21A1, COPS9, COX17, COX7A1, CPNE8, CRB1, CRISPLD1, CTNNAL1, CTXN2, CTXN3, CYB5R4, CYP11A1, DACH2, DCDC2, DDIT4L, DIAPH2, DIO2, DNAJB14, DNAJC25-GNG10, DRAM1, DSCC1, DUXA, EHF, ERAP2, FABP7, FAM162B, FAM181A, FBXO5, FBXO8, FCAR, FCGR3A, FER, FGF2, FHL5, FLACC1, FMO2, FRA10AC1, FREM2, FSD1L, FSTL5, GGACT, GLRA3, GMFG, GMNN, GNG10, GPATCH11, GPATCH2, GPR26, GPR65, GTPBP10, GUCY1A2, GYG2, HACD4, HAPLN1, HBB, HERC5, HFM1, HIGD1B, HSPB3, IKZF2, IL33, ITGA4, KBTBD8, KCNS3, KCTD14, KCTD16, KLHL13, KLK5, KLRC3, KPNA5, KRR1, LIN7A, LMBRD2, LMNB1, LPAR4, LRIF1, MAB21L3, MAGOHB, MAN1A2, MAP3K2, MED30, MMP16, MRPL33, MT1E, MT1F, MT1G, MT1M, MT1X, MTFP1, MTHFS, MYSM1, NANP, NBEAL1, NDUFB1, NDUFB3, NKAIN3, NMI, NSMCE2, NXT2, ONECUT2, OXTR, P2RY12, P2RY14, PARD3B, PFDN5, PI15, PLAC8, PLBD1, PLN, PLSCR1, PPP4R2, PROS1, RAB3C, RDH10, RFX4, RNASEH2B, RNF180, RNPC3, RPL31, RPL34, RPL37A, RPL39, RPS12, RPS20, RPS21, RPS27A, RPS27L, RPS29, RUNX1, S100A6, SEC61G, SERHL2, SIRT4, SKIL, SLC16A9, SLC35F2, SLC5A3, SNRPE, SPDYA, SPN, SPPL2A, STAP2, STC2, SYCP2, SYT10, TAF1D, TAF7L, TAOK1, TC2N, THBD, TIGD2, TLR10, TLR2, TMEM232, TOMM7, TSPAN12, TTC39B, TTPA, UGCG, UTP15, VSIG1, WDR89, YIPF6, ZBED6, ZIC5, ZNF117, ZNF141, ZNF267, ZNF432, ZNF483, ZNF525, ZNF583, ZNF677, ZNF92, ZNG1A

Column: pone.0095875.s014.xls-cmpExprsBP_NOR_9-down
Caption: were identified in the BA9 and BA24 regions of BP, respectively (Table S2 and **Table S5**)  Differentially expressed genes in different comparisons.(XLS)  Click here for additional data file
Genes (1763): A4GALT, ABCA2, ABCA8, ABCB9, ABCC8, ABCG4, ABHD16B, ABHD4, ABL1, ABTB2, ACAD10, ACADL, ACAP3, ACD, ACE, ACHE, ACO2, ACOX3, ACSF3, ACSM5, ACSS2, ACTA2, ACTC1, ACTN4, ACY1, ADA2, ADAM11, ADAM15, ADAM33, ADAMTS10, ADAMTS17, ADAMTS4, ADAMTS7, ADAMTSL2, ADAMTSL5, ADARB2, ADCY3, ADCY4, ADCY5, ADCY6, ADGRA1, ADGRA2, ADGRB1, ADGRL1, ADORA1, ADRA1D, AGAP2, AGAP3, AGAP5, AGAP6, AGBL4, AGER, AGRN, AHRR, AIF1L, AIMP2, AKAP17A, AKT1S1, AKT2, ALDH8A1, ALG12, ALG3, ALKBH6, ALPK3, ALS2CL, AMER1, AMER3, AMOTL2, AMPD3, ANAPC2, ANGPTL2, ANKMY1, ANKRD13B, ANKRD24, ANKRD52, ANKRD9, ANKS6, ANO1, AOC3, AP1B1, AP1G2, AP1M1, AP2A1, AP2A2, AP5Z1, APBA1, APBA2, APC2, APLF, APLP1, APOBEC3C, APOBEC3F, APOD, APOL3, ARAP3, ARC, ARFGAP1, ARFGAP2, ARHGAP1, ARHGAP22, ARHGAP23, ARHGAP45, ARHGDIA, ARHGEF1, ARHGEF11, ARHGEF18, ARHGEF37, ARRDC1, ARSA, ARSG, ARVCF, ASCC2, ASMTL, ASPA, ASPRV1, ASPSCR1, ATF6B, ATF7IP, ATG2A, ATG4B, ATG4D, ATG9A, ATG9B, ATN1, ATP10B, ATP11A, ATP13A1, ATP13A2, ATP1A3, ATP6AP1, ATP6V0A1, ATP6V0C, ATP6V0D1, ATP6V0E2, ATP8B2, ATPAF2, ATXN2, ATXN2L, AVIL, AZGP1, B3GNT4, B3GNT9, B4GALNT1, B4GALT3, B4GALT7, BACE1, BAG6, BAHCC1, BAIAP2, BAIAP2L2, BAIAP3, BAMBI, BBS5, BCAM, BCAR1, BCKDK, BCL7A, BEAN1, BEGAIN, BEST1, BGLAP, BGN, BICDL1, BICRA, BIN1, BMP2K, BOK, BORCS5, BRF1, BRPF1, BRSK1, BRSK2, BSPRY, BTBD2, BTN2A2, BTN3A1, BTN3A2, C1QC, C1QL1, C1QTNF1, C1QTNF4, C2CD2L, CA14, CA7, CABIN1, CABP1, CACNA1G, CACNA2D2, CACNB1, CACNG2, CACNG7, CAD, CADM3, CALM3, CALY, CAMK1G, CAMK2B, CAMTA2, CAPN1, CAPN15, CAPN3, CAPNS1, CARD6, CARM1, CARMIL3, CARNS1, CASKIN1, CATSPER2, CAVIN1, CBX4, CC2D1A, CCDC106, CCDC157, CCDC24, CCDC61, CCDC86, CCDC92, CCHCR1, CCN2, CD22, CD248, CD276, CD34, CD74, CD82, CD99, CDAN1, CDC42EP1, CDC42EP2, CDCA7L, CDH20, CDH22, CDH24, CDH4, CDK10, CDK11B, CDK18, CDK2AP2, CDK3, CDK5R2, CDKN1C, CDON, CDR2L, CELF3, CELSR2, CEND1, CENPT, CEP164, CEP170B, CEP85, CERCAM, CERS2, CES4A, CFAP184, CFAP74, CFD, CGN, CHADL, CHAF1A, CHEK1, CHERP, CHGA, CHPF2, CHRM1, CHRNA4, CHRNB2, CHST1, CHST3, CHST5, CHTF18, CIC, CITED2, CIZ1, CKMT2, CLCN6, CLCN7, CLDN1, CLDN11, CLEC11A, CLEC16A, CLEC2L, CLIP2, CLIP3, CLK2, CLK3, CLN6, CLPB, CLPTM1, CLSTN1, CLSTN3, CLTCL1, CMIP, CMTM5, CMTM7, CNDP1, CNIH2, CNKSR3, CNN2, CNOT12, CNOT3, CNP, CNTFR, CNTN2, CNTNAP1, COG8, COL11A2, COL15A1, COL16A1, COL18A1, COL1A2, COL26A1, COL4A5, COL6A1, COL6A2, COL7A1, COL9A2, COL9A3, COLGALT2, COLQ, COMMD4, COPS7B, CORIN, CORO1B, CORO2B, CORO6, CORO7, COX6B2, CPLX1, CPLX2, CPNE1, CPNE2, CPNE5, CPNE6, CPNE7, CPNE9, CPS1, CPSF1, CPTP, CRABP1, CRABP2, CRAT, CREB5, CRELD2, CRHBP, CROCC, CRTAC1, CRTC2, CRTC3, CRYAB, CSAD, CSDC2, CSF3R, CSK, CSNK1D, CSNK1E, CTNS, CTSA, CTSD, CTTN, CTXN1, CUEDC1, CX3CL1, CXCL12, CXXC1, CYB5R2, CYB5R3, CYGB, CYP26B1, CYP27A1, CYP46A1, CYTH2, D2HGDH, DAAM2, DAPK3, DBF4B, DBN1, DBNDD2, DCAF15, DCAKD, DCPS, DCTN1, DDO, DDX11, DDX51, DDX56, DENND1C, DENND2B, DENND6B, DEPDC5, DGAT2, DGKQ, DGKZ, DHRS1, DHX30, DHX34, DHX35, DIS3L2, DISP3, DLG4, DLGAP4, DMAP1, DMPK, DMTN, DMWD, DNAH17, DNAH9, DNAI1, DNAJC30, DNAJC4, DNAJC5, DNAJC5G, DNASE1, DND1, DNHD1, DNM1, DNM2, DNMBP, DOCK1, DOCK5, DOCK6, DOHH, DPF1, DPF2, DPF3, DPH1, DPH7, DPYSL4, DPYSL5, DRC4, DSCAML1, DTNB, DUS1L, DUS2, DUS3L, DUSP10, DUSP8, DXO, DYRK1B, DYSF, E2F4, EBF4, ECM1, EDC4, EEF1A2, EEFSEC, EEIG1, EFCAB6, EFHD1, EFHD2, EFNA3, EFNB1, EFS, EGR1, EGR4, EHD1, EHD2, EHMT2, EIF3C, ELAVL3, ELL, ELMO1, ELMO3, ELN, ELOVL1, EML2, ENDOV, ENG, ENGASE, ENOSF1, ENPP2, ENPP6, ENTPD6, ENTREP2, ENTREP3, EPHB6, EPHX1, EPN1, EPS15L1, EPS8L2, ERBB3, ERCC2, ERGIC1, ESAM, ESS2, EVI5L, EXD3, EXTL1, F12, F13A1, FADS3, FAIM2, FAM124A, FAM153A, FAM168A, FAM171A2, FAM174B, FAM193B, FAM234A, FAM53B, FAM78A, FARP2, FASN, FBF1, FBH1, FBLN7, FBRS, FBXL19, FBXL6, FBXO10, FBXO15, FBXO46, FCHSD1, FEZF2, FGF17, FGF18, FGR, FHIP2B, FHIT, FHL3, FIBP, FIGNL2, FKBP9, FKRP, FLII, FLNA, FLNB, FMNL1, FN3K, FNBP1, FOLH1, FOS, FOSB, FOXM1, FOXP4, FREM1, FRMD4B, FRMD5, FRMD8, FRMPD1, FRS3, FSCN1, FSD1, FURIN, FUZ, FXYD5, FXYD6, FXYD7, FZR1, G6PC3, G6PD, GAA, GAB2, GABRA3, GABRD, GAK, GAL3ST4, GALNS, GALNT17, GALT, GAMT, GANC, GARNL3, GAS6, GATA2, GBF1, GCNA, GDI1, GFRA2, GGA1, GGT5, GIGYF1, GJC2, GLDN, GLI4, GLIS2, GMEB1, GMEB2, GMPPA, GNG7, GOLGA7B, GPAA1, GPC1, GPD1, GPER1, GPIHBP1, GPR137, GPR3, GPR37, GPR37L1, GPR75, GPRC5B, GPRC5C, GPS1, GPS2, GPSM1, GPSM3, GRAMD1A, GRAMD1B, GRAMD4, GREM1, GRID1, GRIK3, GRIN1, GRIN2D, GRINA, GRIPAP1, GRK2, GRM2, GRM6, GRN, GSK3A, GSN, GTF2I, GTF2IRD2B, GTPBP1, GYS1, H1-10, H2AX, H2BC21, H6PD, HAPLN2, HAPLN3, HAPLN4, HBQ1, HCN2, HCN3, HCN4, HDAC10, HDAC11, HDAC3, HDAC6, HDAC7, HDGFL2, HECTD3, HEMK1, HEPACAM, HEXD, HEY2, HGS, HGSNAT, HHIP, HHLA2, HIC2, HIP1, HIP1R, HIPK2, HIPK4, HLA-DMA, HLA-DMB, HMGA1, HNRNPUL1, HOOK2, HPCA, HR, HRC, HRH3, HS3ST2, HSF4, HSPA2, HSPB1, HSPB6, HYOU1, ICAM5, IFFO1, IFITM10, IFT122, IGLON5, IGSF21, IGSF8, IKBKG, IL17RA, IL18, IL18BP, IL3RA, IMPDH1, INF2, INHA, INPP5D, INPP5J, INSM1, INTS1, INTS3, INTS5, IP6K1, IPO13, IQSEC3, IRAK2, IRF2BP1, ISG20L2, ISLR, ISYNA1, ITGA10, ITGA11, ITGA2, ITGA3, ITGA5, ITGA7, ITGAX, ITIH4, ITPKB, JAG2, JAM3, JMJD4, JMJD7-PLA2G4B, JUP, KANK3, KAT2A, KATNIP, KCNAB2, KCNAB3, KCND3, KCNF1, KCNH2, KCNH3, KCNH4, KCNH8, KCNJ4, KCNJ9, KCNK4, KCNT1, KCTD13, KCTD21, KDM5C, KDM6B, KDM8, KDR, KHSRP, KIAA0319L, KIAA1328, KIAA1755, KIF13A, KIF13B, KIF17, KIF1A, KIF1C, KIF21B, KIFC2, KIFC3, KLC2, KLF2, KLF4, KLF7, KLHDC8A, KLK6, KLRC2, KNCN, KNDC1, KRABD3, KRT17, KSR1, L1CAM, LAMA5, LAMP1, LAYN, LDB1, LDB3, LDLRAP1, LEF1, LENG8, LGALS3BP, LGALS9, LGI3, LIG1, LIMK1, LIMS2, LINGO1, LIPE, LITAF, LLGL1, LLGL2, LMBR1L, LMF1, LMF2, LMNA, LMTK1, LMTK3, LOC728743, LONP1, LOXL3, LPAR1, LPCAT4, LRFN1, LRFN2, LRFN3, LRFN4, LRP1, LRP2, LRRC1, LRRC14, LRRC45, LRRC4B, LRRC56, LRRC61, LRRTM1, LRSAM1, LRTM2, LRWD1, LSP1, LSS, LTBP3, LTBP4, LTO1, LY6E, LYNX1, LYPLA2, LYSMD4, LZTS2, MADD, MAG, MAL, MAMSTR, MAN2C1, MAP1LC3A, MAP1S, MAP2K2, MAP2K3, MAP3K10, MAP3K11, MAP3K12, MAP3K3, MAP7D1, MAPK15, MAPK8IP1, MAPK8IP2, MAPK8IP3, MAPKBP1, MAPRE3, MAPT, MARCHF4, MARCKSL1, MARK4, MASP2, MAST1, MAST2, MAST3, MAU2, MBD6, MBLAC1, MBP, MC1R, MCAM, MCM2, MCM5, MCOLN1, MDC1, MDGA1, MED12, MED14, MED15, MED16, MED24, MED25, MEIS3, MELTF, MEN1, MEX3D, MFAP4, MFAP5, MFGE8, MFSD2A, MGAT4B, MGAT5, MGAT5B, MGRN1, MIB2, MICA, MICAL1, MICAL2, MICALL1, MIDN, MIER2, MIIP, MINDY1, MINK1, MKS1, MLXIPL, MMACHC, MMP15, MMP17, MNMIP1, MOG, MOGS, MON1B, MORN3, MOSPD3, MPI, MPP2, MPPED1, MPZ, MROH1, MRPL4, MRTFA, MSC, MSI1, MTA1, MTA2, MTG2, MTHFSD, MTSS2, MUC20, MUS81, MUSTN1, MVB12B, MVD, MVK, MX2, MYADM, MYADML2, MYBBP1A, MYH11, MYH14, MYH7B, MYO15A, MYO18A, MYO19, MYO1D, MYO1E, MYO1F, MYO7A, MYO9B, MYPOP, MZF1, N4BP3, NAA60, NACAD, NACC1, NACC2, NADSYN1, NAGLU, NAGPA, NALF2, NAPA, NBEAL2, NCAPD2, NCAPH2, NCDN, NCKIPSD, NCLN, NCSTN, NDE1, NDRG1, NDRG4, NDST1, NDST2, NECTIN1, NECTIN2, NEFH, NEK3, NELFA, NFASC, NFATC1, NFIX, NFKB2, NFYC, NGEF, NHERF2, NINJ2, NKAIN1, NKD1, NKX6-2, NLGN2, NLGN3, NLRC5, NLRX1, NOC2L, NOD1, NOL6, NOMO1, NOMO3, NOTCH1, NOTCH3, NOVA2, NOXA1, NPAS1, NPDC1, NPEPL1, NPFF, NPHP4, NPIPB3, NPRL3, NPTXR, NR1D1, NR4A1, NRBP2, NRGN, NRIP2, NRM, NRSN2, NT5DC2, NTN5, NTNG2, NUCB1, NUMA1, NUMBL, NUP188, NUP210, NUP214, NUTM2D, NXF1, NXPH3, OAS1, OAS2, OAS3, OCLN, OGFOD2, OGFR, OLFML2B, OLFML3, OLIG1, OLIG2, OPALIN, OPLAH, ORAI1, OSBPL5, OSBPL7, OTUB1, OTUD5, OXCT2, P2RX4, P2RX6, P2RY11, P4HTM, PACS1, PACS2, PACSIN1, PACSIN3, PADI2, PAF1, PALM, PAN2, PANX2, PAQR4, PAQR6, PAQR7, PCBP3, PCBP4, PCDH1, PCDH12, PCDHAC2, PCDHB16, PCDHGA12, PCDHGA9, PCDHGC3, PCDHGC4, PCED1B, PCIF1, PCNX2, PCNX3, PCOLCE, PCSK1N, PCSK6, PCYT1B, PDE1B, PDE4A, PDE6B, PDE8A, PDGFRB, PDIA2, PDK2, PDLIM7, PDZD7, PEDS1, PELI3, PEMT, PER1, PEX14, PEX6, PFKL, PGAP2, PGAP3, PGLS, PHETA1, PHF12, PHF19, PHKG1, PHKG2, PHLDB1, PHRF1, PHYHIP, PHYKPL, PI4KB, PIAS4, PIGO, PIGQ, PIGT, PIGZ, PIK3C2B, PILRA, PILRB, PIP5K1C, PITPNM1, PITPNM2, PKD1, PKN1, PKN3, PKNOX2, PLA2G15, PLA2G6, PLAGL1, PLAUR, PLBD2, PLCB2, PLCH2, PLD3, PLD6, PLEC, PLEKHF1, PLEKHG2, PLEKHG3, PLEKHG5, PLEKHH1, PLEKHM1, PLK3, PLLP, PLOD3, PLP1, PLPP2, PLPPR3, PLXNA3, PLXNB1, PLXNB2, PLXNB3, PMP22, PMS2, PNCK, PNKP, PNMA3, PNMA5, PNMA8B, PNOC, PNPLA2, PNPLA6, PNPLA7, PODN, PODXL2, POFUT2, POLA2, POLD1, POLM, POLR2A, POLR2E, POLR2J3, POLR3E, POM121C, POMT2, POU2F1, PPAN, PPARD, PPDPF, PPFIA3, PPFIBP2, PPM1L, PPP1CA, PPP1R10, PPP1R14A, PPP1R15A, PPP2R3B, PPP2R5B, PPP5C, PRAF2, PRAG1, PRAM1, PRDM15, PREX1, PRIMA1, PRKACA, PRKAR1B, PRKCD, PRKCG, PRKCQ, PRKCSH, PRKCZ, PRKD2, PRMT7, PROM2, PRR12, PRR18, PRR5L, PRR7, PRRC2A, PRRT1, PRRT2, PRRT3, PRSS27, PRX, PSKH1, PSMD3, PTCD1, PTDSS2, PTGDS, PTH1R, PTK6, PTK7, PTP4A3, PTPN18, PTPN23, PTPN5, PTPRN, PTPRS, PTPRU, PXN, PYCARD, QRICH1, QSOX1, QSOX2, QTGAL, QTRT1, RAB11B, RAB11FIP3, RAB1B, RAB35, RAB36, RAB3A, RABEP2, RABGGTA, RAC2, RAD23A, RAD9A, RADIL, RAI1, RAMP2, RANBP10, RANGAP1, RAP1GAP, RAP1GAP2, RAPGEF3, RAPGEFL1, RARA, RARG, RASD2, RASGEF1C, RASGRP2, RASGRP3, RASIP1, RASSF2, RBCK1, RBM10, RBM38, RCE1, RCN3, RDH12, REC8, RECQL5, REEP2, REEP3, REEP4, REEP6, RELL2, RENBP, REXO1, RFNG, RFPL2, RFX1, RGMA, RGS11, RHBDD2, RHBDD3, RHBDF2, RHBDL2, RHEBL1, RHOF, RHOG, RHOT2, RHPN1, RING1, RIPOR1, RNASE1, RNASEH2A, RNF123, RNF125, RNF126, RNF166, RNF207, RNF208, RNF31, RNF44, RNH1, ROBO3, ROBO4, RPAP1, RPH3A, RPRML, RPS6KL1, RPTOR, RPUSD1, RPUSD3, RRBP1, RTBDN, RTKN, RTL8C, RTN2, RTN4R, RTN4RL1, RUSC2, S1PR5, SACK1H, SALL3, SAMD10, SAMD14, SAMD4B, SARS2, SART1, SBF1, SBNO2, SCAF1, SCAMP2, SCAMP3, SCAMP4, SCAMP5, SCAND1, SCAP, SCARB1, SCARF1, SCN1B, SCNN1D, SCRIB, SCRT1, SCYL1, SDF4, SDK2, SDR39U1, SEC14L5, SEC16B, SEC31B, SELENOO, SELENOP, SELL, SELPLG, SEMA3B, SEMA3E, SEMA3G, SEMA4A, SEMA4C, SEMA4D, SEMA4F, SEMA5B, SEMA6B, SEMA6C, SEMA7A, SEPTIN4, SEPTIN9, SERINC5, SERPING1, SESN2, SETD1A, SEZ6, SF3A2, SF3B4, SFI1, SGF29, SGPP2, SGSM1, SGSM2, SGSM3, SGTA, SH2B1, SH2B2, SH2D3C, SH3BGRL3, SH3GL1, SH3TC1, SH3TC2, SHANK1, SHARPIN, SHB, SHC2, SHD, SHF, SHISA7, SHROOM1, SHROOM4, SIGMAR1, SIN3B, SIPA1L3, SIRT2, SKI, SKIC2, SLC12A7, SLC15A3, SLC16A11, SLC16A3, SLC17A7, SLC1A6, SLC22A17, SLC25A1, SLC25A22, SLC25A34, SLC25A39, SLC25A42, SLC25A43, SLC25A45, SLC26A6, SLC27A4, SLC29A1, SLC2A10, SLC2A4, SLC2A8, SLC30A3, SLC31A2, SLC35A2, SLC35B2, SLC35C1, SLC35D2, SLC35H1, SLC36A1, SLC37A1, SLC38A12, SLC38A5, SLC43A1, SLC43A2, SLC47A1, SLC48A1, SLC4A2, SLC67A1, SLC68A1, SLC6A12, SLC6A16, SLC6A17, SLC6A7, SLC75A1, SLC7A4, SLC7A5, SLC7A8, SLC8A2, SLC9A1, SLC9A5, SLC9A8, SLCO2A1, SLCO2B1, SLIT1, SLIT3, SLX4, SMAD6, SMARCB1, SMARCD1, SMARCD2, SMG9, SMOC1, SMOC2, SMPD1, SMPD3, SMPD4, SNAPC4, SNCB, SNED1, SNRNP70, SNX29, SNX32, SORBS3, SOX10, SOX7, SOX8, SP2, SPATA18, SPATA2L, SPDYE3, SPDYE8, SPEG, SPG7, SPHK2, SPNS1, SPNS2, SPOCK2, SPPL2B, SPRN, SPRY4, SPSB1, SPTAN1, SPTBN2, SPTBN4, SPTBN5, SRCAP, SRCIN1, SREBF1, SREBF2, SRM, SRRT, SSH3, ST18, STAC3, STAG3, STARD3, STARD8, STARD9, STAT2, STAT6, STK11IP, STON1, STRC, STRN4, STX1A, STX1B, STXBP1, SULF1, SUN2, SVEP1, SYDE1, SYN1, SYNGAP1, SYNGR1, SYNGR2, SYNPO2L, SYT12, SYT2, SYT3, SYT5, SYT6, SYT7, SZT2, TAB1, TAF15, TAF1C, TAF6, TAF6L, TAMALIN, TAPBP, TBC1D14, TBC1D17, TBC1D2, TBC1D22A, TBC1D25, TBCD, TBKBP1, TBL3, TBR1, TBX2, TCF3, TCN2, TCTN2, TEAD3, TECPR1, TECPR2, TECR, TELO2, TESK1, TESK2, TF, TFAP4, TFEB, TGFB1, TGFB1I1, TGIF2, TGM2, THNSL2, THOC5, THSD4, THY1, TINAGL1, TJAP1, TKFC, TKT, TLCD3B, TLN1, TLNRD1, TM7SF2, TM9SF4, TMC6, TMC7, TMEM121, TMEM125, TMEM132A, TMEM132D, TMEM144, TMEM145, TMEM151A, TMEM160, TMEM161A, TMEM175, TMEM184B, TMEM198, TMEM201, TMEM214, TMEM222, TMEM229A, TMEM229B, TMEM25, TMEM45B, TMEM54, TMEM59L, TMEM63A, TMEM63B, TMEM63C, TMEM88, TMEM94, TMTC2, TMTC4, TMUB1, TNFAIP2, TNFRSF14, TNFRSF25, TNFSF13, TNRC18, TNS2, TNXB, TOM1, TP53I11, TP53INP2, TPCN1, TPCN2, TPPP, TPRN, TPX2, TRAF7, TRAM2, TRANK1, TRAPPC9, TRIM16, TRIM17, TRIM26, TRIM28, TRIM46, TRIM54, TRIM56, TRIM62, TRIO, TRMT1, TRMT44, TRPM6, TSC2, TSPAN15, TSPAN18, TSPAN9, TSPOAP1, TSPYL2, TTBK1, TTC31, TTC38, TTLL1, TTLL11, TTLL12, TTLL3, TTYH2, TUBA4A, TUBB2A, TUBB3, TUBG1, TUBGCP2, TUBGCP6, TULP3, TUT1, TWF2, TYK2, TYMS, UAP1L1, UBA1, UBA7, UBALD1, UBAP2L, UBE2V1, UBOX5, UBTD1, UCKL1, ULK1, ULK3, UNC119, UNC13D, UNC5A, UNC93B1, UNK, UPF1, USP11, USP19, USP21, USP43, USP49, USP5, USP54, VAMP1, VAMP2, VARS1, VARS2, VGF, VIPR1, VRK2, VSTM2L, VWA1, VWA3A, VWA5B2, VWF, WAS, WDFY4, WDR24, WDR5, WDR81, WDR86, WDR90, WDR97, WDTC1, WHRN, WIZ, WNK2, WNT10A, WRAP53, WSCD2, WWC3, WWP2, XAB2, XPO6, XRCC1, YDJC, YIF1A, YIPF3, YJU2, YJU2B, YPEL3, YPEL4, YY1AP1, ZBTB12, ZBTB22, ZBTB45, ZBTB46, ZBTB49, ZC3H18, ZC3H3, ZDHHC1, ZDHHC11, ZDHHC24, ZDHHC8, ZDHHC9, ZER1, ZFP36, ZFP41, ZFPM1, ZFYVE1, ZGPAT, ZMIZ2, ZNF205, ZNF212, ZNF276, ZNF282, ZNF333, ZNF341, ZNF358, ZNF385A, ZNF446, ZNF467, ZNF48, ZNF496, ZNF497, ZNF500, ZNF512B, ZNF517, ZNF536, ZNF574, ZNF580, ZNF592, ZNF598, ZNF607, ZNF628, ZNF646, ZNF687, ZNF71, ZNF747, ZNF76, ZNF764, ZNF777, ZNF784, ZNF827, ZNF839, ZSCAN1, ZSWIM8, ZYX, ZZEF1

Column: pone.0095875.s014.xls-cmpExprsBP_NOR_24-up
Caption: were identified in the BA9 and BA24 regions of BP, respectively (Table S2 and **Table S5**)  Differentially expressed genes in different comparisons.(XLS)  Click here for additional data file
Genes (719): ABCA1, ABCA8, ABCB7, ABCD2, ABHD3, ABI3, ACAA2, ACBD7, ACOX2, ACSBG1, ACSF2, ACSS3, ACTL6A, ADA, ADAMTS4, ADAMTS9, ADD3, ADGRA3, ADGRL4, ADGRV1, ADORA2B, AEN, AGT, AK4, AKR1C3, ALDH3B1, ALDH4A1, ALDH6A1, ALDH7A1, AMOT, ANGPTL4, ANKIB1, ANKRD18A, ANKRD36B, ANKRD40, ANLN, ANO6, ANOS1, ANP32B, ANXA9, AP3B1, APLF, APLN, APLNR, APOBEC3A, APOL6, APOLD1, AQP1, AQP4, ARFIP1, ARHGAP11A, ARHGAP19, ARHGAP42, ARHGAP5, ARID5A, ARL6IP6, ARRDC3, ARRDC4, ARSF, ARSJ, ASB14, ASF1A, ASPA, ASPM, ATAD3C, ATF1, BACH1, BAG3, BARD1, BAZ1A, BAZ2B, BBOX1, BBX, BCAR3, BCAS1, BDH2, BEST3, BGLAP, BLOC1S5, BLZF1, BMPR1A, BMPR1B, BNIP2, BRCA1, C1QTNF3, CA2, CARD6, CASP4, CASP7, CAT, CBFB, CCDC102A, CCDC102B, CCDC144A, CCDC152, CCDC39, CCDC82, CCNG1, CCNT1, CDC14A, CDCA4, CDH19, CDK2, CDKL3, CDKN2C, CENPC, CENPE, CEP112, CFAP53, CFH, CGRRF1, CHDH, CHI3L1, CHORDC1, CHST3, CHST6, CHSY1, CKMT2, CLDN10, CLDND1, CLXN, CMTM5, CMTM7, CNDP1, CNN3, COL28A1, COL4A4, COL4A5, COPS9, CPM, CPNE3, CPVL, CRB1, CRB2, CREB5, CRISPLD1, CRYAB, CRYBG3, CTSH, CWC22, CYP11A1, CYP2J2, CYP7B1, DAAM2, DBI, DBNDD2, DBX2, DCHS2, DDIT4L, DDO, DIO2, DLL1, DNAJC25-GNG10, DOCK1, DOCK5, DPF3, DPY19L4, DSC2, DSE, DST, DTNA, ECI2, EDIL3, EDN1, EDNRA, EDNRB, EFEMP1, EFHC2, EFNA1, EGFR, ELF1, ELOVL2, ELOVL5, ELOVL7, ELP4, EMILIN2, EMP1, EMX2, ENTREP1, EPB41L5, ERAP2, ERBIN, ERMN, ETNPPL, EVI2A, EZH2, EZR, F3, FAH, FAM107B, FAM171B, FAM181B, FAM199X, FBXL7, FCGR2A, FCGR3A, FERMT2, FGF1, FGF2, FGFR2, FGFRL1, FHDC1, FKBP5, FKBP7, FLACC1, FLT1, FMNL2, FMO2, FMO5, FOLH1, FOXO4, FRAT1, FREM2, FRMD5, FRS2, FSD1L, FSTL1, FZD5, GAB2, GABRG1, GADD45A, GADD45B, GALNT15, GALNT7, GAREM2, GASK1A, GASK1B, GATM, GBGT1, GCNT2, GFAP, GFRA1, GGACT, GJA1, GJB6, GLDN, GLI3, GLIPR1L2, GLIS3, GLUD1, GLUL, GMNN, GNA13, GNA14, GNAI3, GNG10, GNG12, GOLGA4, GOLGA6L10, GOLGA6L9, GOLIM4, GPAM, GPC5, GPR143, GPR146, GPR4, GPSM2, GRAMD1C, GRAMD2B, H1-2, H2AC6, HADHB, HAUS6, HBB, HEATR5A, HHIPL1, HIGD1B, HIPK2, HIPK3, HK2, HMGB2, HNMT, HSD17B6, HSD3B7, HSDL2, HSPA1A, HSPA2, HTR1F, IFI16, IFI30, IFIT2, IFITM2, IGDCC4, IKZF2, IL16, IL17RB, IL1RAP, IL33, IL6ST, IRAG1, IRAK4, IRF1, ITGAV, ITGB8, ITPKB, ITPR2, ITPRID2, ITPRIP, ITPRIPL2, IZUMO4, JRKL, KAT2B, KATNA1, KBTBD4, KCNE4, KCNN3, KCTD14, KCTD3, KDM6A, KIAA0040, KIF1C, KIF20B, KIF5A, KIF5B, KLHL15, KLHL28, KLK6, KLLN, KLRC3, KPNA5, KRABD2, KTN1, LAYN, LCA5, LGALS3, LGR4, LHPP, LIFR, LIMK2, LIMS1, LIN9, LIX1, LIX1L, LMAN1, LMNB1, LPAR1, LRAT, LRIG1, LRP2, LRRC1, LSM6, LUC7L3, LY6G5C, LY6K, LYAR, MAL, MAML2, MAN2A1, MAP4K4, MAPKAPK2, MARCHF3, MBP, MCC, MCM7, MCM8, MDFI, MDFIC, MEGF10, MEIS1, MERTK, MFAP3L, MGST1, MID1IP1, MIER3, MLC1, MLKL, MMP16, MNS1, MOBP, MOSPD2, MRO, MRPS14, MSI2, MT1E, MT1F, MT1G, MT1M, MT1X, MT2A, MT3, MTHFS, MTMR10, MTUS1, MYBPC1, MYL3, N4BP2, NABP1, NAMPT, NANOS1, NANP, NEB, NEBL, NEDD1, NEDD4, NEK7, NEK8, NFE2L2, NFIL3, NHS, NIPBL, NKAIN3, NKAIN4, NKAPL, NKX6-2, NMB, NOTCH2, NR2E1, NTRK2, NUDCD2, NUDT13, NUP37, NUPR1, NWD1, OLR1, ONECUT2, OPALIN, OSBPL11, OSCAR, OSMR, OXTR, P2RY14, P4HA1, PAIP2B, PAQR6, PAQR8, PAX6, PBX3, PCDH15, PCDH18, PCDHGC3, PCGF5, PDE11A, PDE4B, PDE7B, PDK4, PDLIM4, PDPN, PDZD8, PELI2, PGAM2, PGM3, PHF3, PHKA1, PHKG1, PI15, PI16, PIGA, PIK3CA, PIPOX, PIRT, PITPNC1, PLAAT4, PLEKHB1, PLEKHF2, PLEKHO2, PLIN2, PLIN3, PLIN5, PLK4, PLOD2, PLP1, PLPP2, PLPP3, PLPP4, PLS1, PLSCR1, PLSCR4, PMP2, PMP22, PNN, PNP, PNPLA8, POFUT3, POGLUT2, PON2, PPIL4, PPP1R3C, PPP1R3G, PPP4R2, PRDM16, PREX2, PSAT1, PTAR1, PTPN13, PTPRC, PTPRZ1, PYGM, QKI, QSER1, RAB13, RAB20, RAB31, RANBP3L, RAPGEF4, RASGRP3, RASSF2, RASSF8, RBM15, RBM7, RBP1, RCC1, RDH10, REL, RELL1, REV3L, RFTN2, RFX4, RHBDL2, RHOBTB3, RHOJ, RHOU, RIDA, RIGI, RIN2, RND3, RNF135, ROM1, RORA, RP2, RPL21, RPS21, RPS29, RUNX1, S100A13, S100A16, S1PR1, S1PR3, SAMD4A, SCD, SCRG1, SDC4, SDF2L1, SDS, SELENOP, SELL, SEMA3D, SENP7, SEPTIN10, SEPTIN4, SERPINB1, SERPINH1, SGO2, SH3TC2, SLAIN1, SLC11A1, SLC14A1, SLC16A1, SLC16A3, SLC1A2, SLC1A3, SLC22A4, SLC25A20, SLC25A48, SLC2A10, SLC35D2, SLC35F5, SLC39A12, SLC39A14, SLC4A4, SLCO1A2, SLCO1C1, SLCO4A1, SMC5, SMN1, SMURF2, SNAP23, SNX16, SOAT1, SOX5, SOX9, SP110, SPART, SPATA6, SPDL1, SPP1, SPSB2, SQOR, ST18, STAG2, STK17B, STK3, STK33, STON1, STON2, STOX1, STXBP4, SUV39H2, SYCP2, SYTL4, TAB2, TAF13, TANC1, TAX1BP3, TBC1D12, TCAF2, TCF12, TCFL5, TCP11L2, TEAD2, TEX9, TF, TFAM, TGFA, TGFB2, TGFB3, TGIF1, THAP9, TIPARP, TLCD1, TLR10, TLR2, TMBIM1, TMED5, TMEM100, TMEM123, TMEM144, TMEM176A, TMEM216, TMEM220, TMEM45A, TMEM98, TMTC2, TNFRSF10D, TNFRSF1A, TNFRSF6B, TNFSF13, TNFSF13B, TNIP2, TP53BP2, TP53INP1, TP53INP2, TPD52L1, TRAF3IP2, TRIM47, TRIM56, TRIP11, TRMT13, TRPS1, TSPAN12, TTC38, TUT7, TWF1, TYMS, UCHL3, UNC13C, USH1C, USP6, VAMP3, VAV3, VCAN, VEGFA, VRK2, WIF1, YAP1, YBX3, YES1, ZBTB10, ZBTB12, ZBTB33, ZC3H12C, ZC3H8, ZCCHC24, ZCWPW2, ZDHHC2, ZDHHC20, ZEB1, ZEB2, ZFP36L2, ZHX1, ZHX2, ZIC1, ZNF107, ZNF114, ZNF143, ZNF181, ZNF200, ZNF208, ZNF22, ZNF227, ZNF234, ZNF24, ZNF267, ZNF28, ZNF300, ZNF326, ZNF383, ZNF420, ZNF432, ZNF468, ZNF480, ZNF483, ZNF502, ZNF525, ZNF556, ZNF568, ZNF570, ZNF595, ZNF599, ZNF613, ZNF616, ZNF619, ZNF620, ZNF621, ZNF644, ZNF654, ZNF664, ZNF680, ZNF708, ZNF790, ZNF81, ZNF823, ZNF829, ZNF844, ZNF846, ZNF879, ZNF92, ZNG1A, ZNRF2, ZSCAN16

Column: pone.0095875.s014.xls-cmpExprsBP_NOR_24-down
Caption: were identified in the BA9 and BA24 regions of BP, respectively (Table S2 and **Table S5**)  Differentially expressed genes in different comparisons.(XLS)  Click here for additional data file
Genes (807): AACS, ABCC12, ABCC8, ABCG2, ABCG4, ABHD12B, ACAD9, ACAN, ACE, ACHE, ACOT7, ACTA2, ACTC1, ACTL6B, ACTN1, ACTR3B, ADAM11, ADAM19, ADAM23, ADAMTS10, ADAMTS8, ADARB1, ADCY1, ADCY4, ADCYAP1, ADGRB1, ADGRB2, ADGRG6, ADGRL1, ADRA1D, ADRA2A, ALKBH6, ALS2CL, AMDHD2, AMIGO1, AMIGO2, AMPH, ANKRD24, ANXA11, AOC3, AP2A1, ARAP3, ARC, ARF5, ARHGAP44, ARHGDIA, ARID3B, ARK2C, ARL10, ARL4D, ARMC7, ARSA, ART3, ASL, ATF3, ATP13A2, ATP1A1, ATP1A3, ATP6AP1, ATP6V0A1, ATP6V0C, ATP6V0D1, ATP8A2, B3GNT2, B3GNT4, B4GALNT1, B9D1, B9D2, BABAM2, BAHCC1, BAIAP2, BAIAP3, BCKDK, BDNF, BORCS5, BPHL, BSN, C1QTNF4, C2CD2L, C2CD4C, CA4, CACNA1A, CACNA1B, CACNA1E, CACNA1G, CACNA2D3, CACNB1, CACNG2, CACNG3, CADM3, CALHM2, CALM3, CALY, CAMK1G, CAMK2B, CAMK2N2, CAMKK1, CAMKV, CAMTA2, CANT1, CAPN1, CAPZB, CARMIL3, CASQ2, CAVIN3, CBFA2T3, CBLN2, CCDC106, CCDC22, CCDC62, CCDC86, CCN2, CD40, CDH22, CDH23, CDH24, CDH8, CDH9, CDK5R1, CDK5R2, CDT1, CELF5, CELSR2, CEP170B, CEP72, CES4A, CFAP184, CFAP74, CFB, CHAD, CHAF1B, CHGB, CHPF2, CHRM1, CHRNA4, CHRNA7, CHRNB2, CHSY3, CHTF18, CITED2, CLEC14A, CLEC2L, CLSTN1, CLSTN2, CLSTN3, CLTCL1, CMIP, CNN1, CNTNAP1, COCH, COL11A2, COL1A2, COL23A1, COL26A1, COL6A2, COMTD1, CORO6, CORT, CPLX1, CPNE5, CPNE6, CPNE7, CPNE9, CRABP1, CRHBP, CRHR1, CRIP1, CRYM, CSMD2, CTDP1, CTSD, CTXN1, CUX2, CX3CL1, CYB561, CYP26B1, CYP46A1, CYP4X1, CYYR1, DACT1, DCAF12L2, DCDC2, DCLK1, DDX51, DENND6B, DGAT2, DGKA, DGKI, DGKQ, DGKZ, DHCR24, DHDDS, DHRS11, DISP2, DLGAP4, DLK2, DMWD, DNAJC30, DNAJC5G, DNAL4, DNM1, DOC2A, DOCK3, DOP1B, DPF1, DPH1, DRC1, DRD5, DRP2, DSCAML1, DTD1, DUSP1, DUSP2, DUSP5, DYDC2, DYNLT5, DYRK1B, EBF1, ECM2, EDN3, EEF1A2, EFNA3, EFNB3, EGR1, EGR3, EGR4, ELFN2, ELMOD1, ELN, ENC1, EPHA10, EPHA5, ETV5, EXTL1, FABP3, FAIM2, FAM131A, FAM163A, FAM171A2, FAM174B, FBLN5, FBLN7, FBXO40, FBXO44, FBXW9, FCGBP, FHOD1, FIBP, FIGNL2, FKBP11, FKBPL, FLNA, FLRT1, FLT3, FLT4, FMNL1, FN3K, FNDC9, FOSB, FOXC1, FRAS1, FRZB, FSCN1, FSTL4, FXYD7, GABRA3, GABRD, GALNT14, GALNT17, GAS2, GATA2, GBA1, GBP4, GDA, GDPD5, GFUS, GGT7, GIMAP8, GINS3, GLB1L3, GLT1D1, GMPPA, GMPPB, GNG3, GOT1, GPAA1, GRB14, GRIN1, GRIN2D, GRIN3A, GRINA, GRM2, GRN, GSK3A, H1-10, HAPLN4, HCN1, HCN3, HCST, HERPUD1, HIPK4, HLA-DMA, HLA-F, HOMER2, HPCA, HPCAL1, HRC, HRH3, HS6ST2, HSPA12A, HSPA12B, HSPB3, HSPB7, HTR2C, HTR5A, HUNK, HYKK, ICAM5, IER2, IFI44L, IGFBP6, IL34, IMPG1, INHA, INPP5J, INTS1, IQCC, IQGAP3, IQSEC2, IQSEC3, ISLR, ITGA3, ITGA8, ITIH4, JAG2, JUNB, KATNB1, KCNA3, KCNA5, KCNAB2, KCNB1, KCNB2, KCNF1, KCNG1, KCNH1, KCNH2, KCNH3, KCNJ4, KCNK1, KCNK3, KCNK4, KCNQ2, KCNT1, KIAA0513, KIF17, KIRREL3, KLC2, KLF2, KNCN, L1CAM, LARGE1, LBH, LDAF1, LDB1, LDOC1, LIMS2, LINGO1, LMCD1, LMTK2, LMTK3, LPCAT4, LRFN1, LRFN2, LRFN3, LRRN2, LRRTM1, LRTM2, LRWD1, LTBP4, LTK, LYNX1, LYVE1, MADD, MAGED1, MAGEE1, MAP1LC3A, MAP1S, MAP3K13, MAPK15, MAPK8IP3, MARCHF4, MARK4, MAST1, MBOAT7, MCAM, MCAT, MCHR1, MCHR2, MCOLN1, MDH1B, MDH2, ME3, MEF2D, MEGF6, MEIS3, MFAP4, MFSD2A, MGAT4B, MGP, MGRN1, MICAL1, MICAL2, MINDY4, MIPEP, MLIP, MOAP1, MPEG1, MRAP2, MRPL2, MRPL37, MSC, MTHFR, MTUS2, MUC20, MUSTN1, MX1, MX2, MYADM, MYADML2, MYH11, MYL9, MYO15A, MYO5C, NAF1, NAPA, NCALD, NCDN, NCR3LG1, NDRG4, NECTIN1, NELL2, NEXN, NFIX, NGEF, NISCH, NKAIN1, NKD1, NNAT, NOMO2, NOMO3, NOXA1, NPHS1, NPTX1, NPTX2, NPTXR, NPY, NR4A1, NR4A2, NR4A3, NRG1, NRG4, NRGN, NRM, NSF, NSG1, NTN5, NTSR1, NUDT18, NUMBL, OAS1, OCA2, OGN, OLFML2A, OLFML2B, OPRL1, OTUB1, OTUB2, OVGP1, P2RX5, PABPC1L2B, PACSIN1, PAK1, PALMD, PCDH1, PCDH8, PCDHAC2, PCED1B, PCSK2, PCYOX1L, PDE1B, PDE2A, PDE4C, PDK2, PDLIM7, PELI3, PENK, PGAP3, PGM5, PHF7, PHYHIP, PI4K2B, PI4KA, PICK1, PIGW, PIGZ, PILRA, PIM2, PIN1, PIP5K1C, PITPNM2, PKD1, PLA2R1, PLAC8, PLB1, PLBD2, PLCB2, PLD3, PLEK, PLEKHG2, PLEKHG5, PLN, PLPPR3, PNCK, PNMA3, PNMA6A, PNMA8B, PNMT, PNOC, PNPLA7, POLR2A, POLR2J3, POMZP3, PORCN, PPEF1, PPM1J, PPP2R5D, PPP5C, PRAF2, PRAG1, PRDM8, PRELID3A, PRKACA, PRKAR1B, PRKCD, PRKCG, PRMT8, PRR12, PRR7, PRRT1, PRRT2, PRRT3, PTGES, PTGIS, PTGS1, PTPN3, PTPN5, PTPRN, PTPRN2, PTPRR, PYCR3, QSOX1, QTGAL, RAB3A, RAMP2, RAMP3, RAP1GAP, RAP1GAP2, RAPGEFL1, RARA, RASAL1, RASGRF1, RASGRP4, RASL11A, RBM20, RBM3, RBP4, REC8, RELL2, RELN, RERGL, RFC5, RFPL2, RGL4, RGS4, RGS6, RHEBL1, RHOV, RIIAD1, RIN1, RNF128, RNF187, RNF208, RNF26, RPH3A, RPH3AL, RPRML, RPS6KL1, RPUSD3, RSAD2, RTBDN, RTN1, RTN4R, RTN4RL1, RUSC1, RUSC2, S100A4, SARS2, SCAF1, SCAMP5, SCN2B, SCN3B, SEC61A2, SELPLG, SEMA3G, SEMA4F, SEMA5B, SEMA6C, SERPINF1, SEZ6, SEZ6L2, SGPP2, SH3BP1, SHF, SHISA7, SIDT1, SIN3B, SLC12A5, SLC17A7, SLC17A9, SLC1A6, SLC22A17, SLC22A9, SLC25A22, SLC25A44, SLC25A45, SLC27A4, SLC29A1, SLC30A3, SLC32A1, SLC35E4, SLC36A1, SLC37A1, SLC38A5, SLC39A3, SLC43A1, SLC45A1, SLC4A8, SLC67A1, SLC6A16, SLC6A17, SLC6A20, SLC6A7, SLC7A4, SLC7A8, SLC8A2, SLC9A1, SLC9A5, SLCO2A1, SLFN13, SLIT1, SLIT3, SLITRK5, SLN, SMAP2, SMPD3, SMYD3, SNAPC4, SNCB, SNRPN, SNX32, SORBS2, SOSTDC1, SPAG4, SPATA2L, SPDYE8, SPEF1, SPEG, SPINT2, SPRN, SST, SSTR1, ST8SIA5, STARD5, STIMATE, STK11IP, STK32C, STOML1, STRC, STX1A, STX1B, STXBP1, SULT4A1, SUSD1, SV2B, SVOP, SYN1, SYN2, SYN3, SYNGAP1, SYNGR1, SYNGR3, SYNPO2, SYP, SYT12, SYT2, SYT3, SYT5, SYT6, SYT7, TAC1, TAF1A, TAGLN, TAMALIN, TASP1, TBC1D17, TBL3, TBR1, TECPR1, TESPA1, TGFB1I1, THY1, TIGD2, TMEM106A, TMEM121B, TMEM130, TMEM132D, TMEM132E, TMEM160, TMEM169, TMEM17, TMEM175, TMEM198, TMEM35A, TMEM38A, TMEM45B, TMEM59L, TMEM63B, TMEM63C, TMEM86A, TMEM88, TNFRSF19, TNFSF10, TOLLIP, TOX2, TP53I11, TRANK1, TRAPPC9, TRIM17, TRIM54, TRPM2, TRPM4, TSC2, TSNARE1, TSPYL2, TTC39A, TTC9B, TUBA4A, TUBA8, TUBB2A, TUBB3, TVP23A, TXNRD3, UBE2S, UCHL1, ULK4, UNC13A, UNC5A, USP11, USP5, VAMP1, VAMP2, VARS1, VGF, VN1R2, VSIG10L, VSTM2L, VWCE, WASF1, WDR86, WFDC1, WNK2, WNT10B, WNT2, WNT4, WRAP53, WSCD2, XTBD1, YJEFN3, YPEL4, ZCCHC12, ZCCHC18, ZDHHC24, ZFPM1, ZGPAT, ZNF169, ZNF296, ZNF341, ZNF416, ZNF497, ZNF500, ZNF584, ZNF589, ZNF773, ZNF778, ZSCAN1, ZSWIM4, ZYX
